Source: Rummagene, which extracts columns of genes from supplementary tables. Genes are given as human symbols even where the study used another organism, and not in the table's order.

Genes (835): TAGLN2, IGDCC4, P2RY12, SOD1, MED9, IL36B, DYSF, GPR84, GLI3, RBM44, UBL4A, PNPLA3, TPM1, SRC, ANKEF1, MAPK13, RHBG, SYT4, RXRA, LALBA, KLK7, FHL1, TRAF5, KLHL4, DUSP2, IGSF9, LYSMD4, SLC25A37, COMMD2, FBXO4, GNG10, FOXR2, DMC1, ODAM, SLC25A21, TSPAN11, SMAD1, EDN1, C2CD4D, CREM, S100A8, TMEM130, CXXC5, TEX13A, PLCL1, AQP5, AIDA, CD1E, COL16A1, EVI2A, SOX7, TNFSF13, ZNF48, PIGC, RUNDC3B, EFNB3, DAB2, CHST6, SAMD12, RGS22, ZDHHC8, USP30, RRAGC, TRAF6, TMC5, EPCAM, ADI1, IDNK, LRRC55, LEP, MAPRE3, GSTO1, CMBL, DHDH, SERPINB5, DSCC1, TTC9B, FNDC4, RABGAP1L, ENOSF1, JTB, RPTN, GPR162, ZNF618, CD52, KLHL23, PES1, SLC6A19, ISG15, UNC5CL, MBD2, MAML3, OR56A1, RCAN2, CCDC68, ACADM, WDR72, ZNF181, IL27RA, CAVIN3, IFITM2, RBM11, TIMCC, RFTN1, GPER1, ENPP6, HPCA, NUDT10, P2RY13, UBD, GALNTL5, LRRTM4, ICAM1, RIMS3, TMIGD2, NOSTRIN, TLE2, RPS3, TOPAZ1, ASAP2, PRTN3, CGNL1, CXCL12, TMEM126A, RNF222, TEX10, ZIM2, INPP5D, NOTO, NRBP2, CFB, ACSS3, MATN3, TKTL2, LRRN1, NFIB, NAB1, MTX2, ZNF19, FLT4, COL6A5, MPV17L, PTBP2, FAM229B, PCOLCE2, GPR137C, SFMBT1, KBTBD2, DMWD, GPATCH2L, CFAP70, ARHGEF5, KIAA0232, ZNF215, AGTR1, OR52B2, TMEM238, SCNN1D, IGLL1, DOK4, ANKRD65, AFAP1, MUC3A, MSH4, CDC42EP2, SMIM10, SLC24A1, LDLRAD4, TMEM14C, PAK2, ASB10, PHYHIPL, CCL4, DUSP23, TIMP1, HAAO, POLB, BATF3, IPO9, KCNE3, ARHGEF38, NRCAM, CIB2, GTF2B, ABCA5, CHML, PDCD2, TTC36, NUPR1, WDFY4, CXCL8, CSNK2A2, INAVA, SLC35G6, GLYAT, KCNE4, DIO2, GRM1, IL9, RAB5IF, CCDC177, ZNF449, CRP, EID3, SCN7A, SELENOW, ZNF385D, CACNG5, KIF5C, IL1RN, MROH1, TMEM170A, PRKG2, ERH, PFDN2, TMEM179, DMBT1, BTBD2, UNC5B, LRRIQ3, MTMR11, IYD, CDHR3, DSPP, MPO, CD1D, MIER2, SDHAF4, SLC2A5, GPC1, PSORS1C2, RIT1, SLC2A6, FBP2, ELK4, KLK11, TMBIM1, AMIGO1, DNAH8, CNTNAP5, ZNF579, CHTF8, JAZF1, UGGT2, GBGT1, TNFRSF12A, MRPL22, GCFC2, ARCN1, TFF3, TDRD12, MORN2, TMEM205, DYRK3, ADNP, MCOLN1, CD69, SUPT3H, NAMPT, SCG2, FHIP2B, NXT1, SNCB, SLC15A3, PEA15, YTHDF2, MND1, MTRF1, PGF, RASSF10, PRKCQ, IRAG1, RAP1B, TADA1, SH3BGRL3, ADPRS, FAM131A, DKKL1, CAMK4, ARHGAP42, YTHDC1, OLFM3, CLMN, CLEC14A, PLIN3, FBXO28, TMEM255B, PAEP, PRRC1, SCN2B, HSPB2, GLT1D1, SLC6A1, TEK, PRNP, UBAP1L, AP3S1, PRKG1, CNIH3, KRT18, CHAMP1, SLC37A3, GPATCH4, LTA, PRSS36, TGM2, LCN2, PLA2G2C, DDAH1, PAN3, NDUFA12, TMEM106C, HSF2, PPP1R11, LXN, KIR3DL2, SLC22A3, TMEM170B, OR2G3, CSF1, ECHDC1, IFT25, DNAJC14, EHBP1, OLIG1, CARD6, FGFR1OP2, BRI3BP, THAP7, PWWP3B, ALOX15B, SLC17A4, NAA80, KLHDC9, OSGIN2, SF1, NAA16, GCA, SORCS2, DMRTA1, TCF20, KPNA4, TERF2, LIN7A, PLSCR1, ATP1A2, CD3D, TMEM119, IFT22, RCAN3, GSAP, ZNF524, CD48, STX11, CXCL17, KALRN, SRPX, KRT19, TTC9, FAM161A, ZNF469, CAVIN2, MS4A3, SRPRA, IFITM1, EDF1, RORB, RNF146, ATP2B3, TMEM106A, ACVR1C, NUDT17, ITGA7, AP1G2, ACACA, PARD6A, NKAIN3, PTGS2, DOT1L, TMEM215, DPF1, CMTM3, IL36G, SDR39U1, PABPC5, HINT2, EFR3B, APH1B, GALK1, MYBL1, SH3BGRL2, MPC1, SDF2L1, TAP2, CYB5R1, EIF3M, FMO2, SLC25A2, TTC7B, ST8SIA3, DOK7, CD72, TAMALIN, NIPSNAP3A, TBX21, GRIK5, HOXD8, SPDYC, CSN3, OSBPL5, CYLC2, NFIX, GPR149, ALG10, RASEF, USF3, VSTM2A, COL25A1, NIPSNAP1, SMARCD3, SHE, SERPINB4, PPBP, SPA17, CCL5, CMTR1, SYNPO2L, CSK, CHMP4C, NEURL2, MUC5AC, TIPE3, CNOT6, GALNT9, MEGF11, PLCXD3, GPAT3, TJP3, TIPRL, LYPD3, SNX31, F9, DKK4, CIB4, OPTN, OR2J2, ARSA, COL4A1, TRIL, SCX, CCL20, TMEM74B, CASP7, SCD5, VSNL1, AGPAT4, SERF2, ZNF777, LACTB, MEOX2, FBXO43, ZNF692, PFN2, TMEM200C, ATL1, UPP1, SCNM1, TMEM125, NAA20, PDXK, KLC2, TRAM1, CD40LG, DNAJC15, IL6, CPXM2, SPIN1, TMPRSS11A, SBSPON, CCL26, ATP2B1, RELB, GPC5, FBXO11, TFEB, ZNF774, NPY2R, RASL11A, LRRC4C, RELN, RTL9, NHERF4, SLC35B2, CHODL, TMEM120A, RAB3IP, MUC4, TEDDM1, XDH, ACO1, AKAP7, GNG11, FAM177B, QDPR, EIF3J, SLC15A2, SNRPB2, RHOC, GLRX2, LUZP2, KIAA2013, GPR33, TPBGL, ADGRF3, SUSD5, KANSL1, KYAT3, STC2, FN3KRP, SLC35H1, ARL8A, TMEM202, TMCC1, TECTA, SLC9A6, CD1B, ALOX15, LRFN4, DNAI3, PDLIM2, IMPA2, FDXACB1, MAB21L1, KNDC1, TYW3, KCNN4, PRKAA2, TMEM37, BEAN1, PCDHA3, HOXC9, RASGEF1A, TMIE, ACSM4, GABBR1, COPZ2, PDE3A, LMCD1, CCR4, GPR101, SIK1, CCDC3, LYZ, CXCL2, TMEM176A, ETHE1, LRRC73, ARL2BP, ZNF594, FOXA3, PRG3, CST6, SLC48A1, ZNF703, CRABP1, IRF2BPL, RNASE4, HILPDA, KLRC1, GARIN3, GP2, MCEMP1, CTXN1, TMEM92, TAMM41, IL17F, FUOM, RPS19, ACAT1, MAN2B1, MT1A, CHRDL1, TNFRSF13C, RING1, TC2N, CDC42BPA, FAT3, TIAM2, FASN, REEP1, SERF1A, CNTFR, GPX7, CEBPE, CCL3, KIF3C, CHCHD7, VPS29, TMEM50B, SAMSN1, RTL4, MORF4L1, NXPE4, CCDC87, AP1S1, ASCL1, RALGAPA1, TPT1, FOXRED2, FMO1, SCARA3, KCTD14, SIGMAR1, HPGD, HP1BP3, NRBP1, ASCC3, PHF24, TPD52L1, VCAM1, CTSV, IL17A, FKBP1A, API5, RPS11, SDC3, DMXL2, ACOXL, RAB11FIP4, HES4, CSF3, ACSM1, ZNF140, RDX, FBXO17, PPP1R36, RAB12, GMNC, TNFAIP6, GNB5, FN3K, RBMX, SCNN1A, MS4A18, TTBK1, KIF7, KCNQ1, TRAM1L1, AP5Z1, OOEP, SV2C, ADAM11, MS4A8, HPCAL1, GRIN2A, KRT78, ABCD2, HARBI1, UBXN10, SYN2, PTPRZ1, RNF215, MID1, ANXA2, SOD2, ZNF322, BCL9L, POGK, G6PC1, HAUS4, TDO2, GZMA, MCUB, AP3B1, HNF4G, ADRA1B, CWF19L2, VEPH1, CHCHD10, SUMO2, PDZRN4, HOMER2, GOLPH3, IL17RB, NRIP2, GIMAP5, CHGB, H2AC19, CCDC71, CFAP77, FRAS1, RETN, EPHB2, CYP27B1, LRFN1, IFNG, TMEM121, SUDS3, SACK1B, RAVER2, ETNK2, DEGS1, MAGED1, HCN3, ZSCAN4, B2M, PARD3, EBPL, POMP, ELF5, GRAMD2A, CHI3L1, BIRC5, RAD9A, HPSE, GSTM3, CYP3A4, TAF13, USP25, IFITM5, SOCS5, VIRMA, GAL3ST1, DPP10, CD164L2, CYLC1, ANGPTL2, HBB, AIF1L, R3HDM4, FBXW5, CALB1, ARL9, CA11, ARFIP2, CS, BPNT2, FAM181B, MARVELD1, SLC25A1, PRDX2, CREB3L3, ARL10, NDST2, INSIG2, TSR2, ACADL, SLC22A16, KCNC2, ZNF804A, ESR1, S100A9, CSMD2, FRZB, PGLYRP1, CEP83, E2F5, ERAP2, TRIM31, SHISAL2B, IL12B, AFTPH, NEK6, COX14, PVR, LRPPRC, BECN2, TSC1, PFDN4, MKRN1, IVL, EPC2, ST6GALNAC5, DMAC1, ACP6, PRSS2, SLC27A3, ZNF467, PGGHG, PRR5, KLHDC10, TMEFF1, GDF11, AKR1C4, LYPLAL1, VDAC3, TLCD5, BOLA3, PSMA6, ZMYND19, ZNF285, PALM3, NCMAP, NINL, SLC38A3, MEIOB, PGRMC1, SLC9A5, POLR3G, ZCCHC10, OR9A4, NLRP12, SPIDR, COPRS, RPP25L, FABP4, SHROOM1, VSTM4, SPOP, ANKRD34A, BBOF1, IGFN1, HSP90AA1, ANG, MMGT1, MLIP, CCDC73, CBX8, FBH1, NCOA6, RRAD, EGFLAM, ASB4, GASK1A, PTX3, SLC43A3, KIAA1755, PSMG4, COMMD3, G0S2, KCNQ2, HECTD2, PMPCB, PCMTD1, THUMPD1
Column: 40104_2022_779_MOESM15_ESM.xlsx-TableS10b-gene_ID
Caption: and first exons showed significant negative correlations with gene expression (P < 5 × **10**)  Additional file 15: Table S10. The genome-wide correlation between DNA methylation and gene expression and list of MetGDE genes

Genes (318): IL1RN, GALNTL5, ENOSF1, GALNT9, DEGS1, CYLC2, SPIN1, TFF3, AGPAT4, ACSS3, TBX21, UNC5B, VSTM2A, GSTM3, ARCN1, GNB5, AIDA, FAT3, GPATCH2L, TMEM170A, SOCS5, NAMPT, USP30, PES1, ETHE1, TCF20, IL27RA, ECHDC1, CHI3L1, SF1, MS4A8, SLC9A5, BOLA3, DAB2, WDFY4, GRIK5, GPAT3, POLR3G, TIPRL, GSAP, POGK, DYRK3, DSCC1, ZNF703, SH3BGRL2, LMCD1, ERAP2, PSMA6, HSF2, SHE, ESR1, HPCAL1, VIRMA, SHROOM1, PHYHIPL, MPC1, GAL3ST1, CARD6, PRKG2, ZCCHC10, CEBPE, IFT22, NIPSNAP3A, TEK, SMARCD3, ACACA, NRBP2, XDH, RABGAP1L, KLHDC10, FRZB, ITGA7, RIMS3, AP3S1, TFEB, PTPRZ1, FBXO4, KIF3C, ST6GALNAC5, GZMA, GABBR1, IL17RB, ACADM, FKBP1A, SCNN1A, FHL1, SOD1, NFIB, SCD5, SPOP, SNRPB2, FN3K, ZNF692, EVI2A, KIF5C, RELN, FMO2, AP3B1, NRCAM, TMEM106C, ATL1, RNF146, GLYAT, CDC42EP2, NLRP12, ICAM1, ZNF48, ACO1, EDF1, GPATCH4, CIB4, CSK, RBM11, SMIM10, KRT78, RAB3IP, AGTR1, LIN7A, ELK4, SCN2B, FOXRED2, VCAM1, IFT25, SYT4, DOK4, APH1B, RPP25L, TMEM14C, MTRF1, SERF2, NEURL2, P2RY13, CCDC73, TAMM41, RASEF, CXCL12, TRAM1, TMEM126A, MRPL22, IMPA2, B2M, CYP3A4, PRKG1, DNAJC15, GRM1, MEOX2, CMBL, LRRIQ3, SLC37A3, SAMD12, ELF5, REEP1, MORF4L1, TADA1, ADRA1B, PMPCB, GLT1D1, CRABP1, SV2C, GPC5, AKR1C4, GOLPH3, TPM1, ZNF777, FAM229B, DYSF, MORN2, SLC22A16, RCAN2, SLC25A1, ZNF322, SRPX, TC2N, KYAT3, FBH1, JAZF1, MIER2, CSN3, TPD52L1, PFDN4, SLC25A21, LYPLAL1, ST8SIA3, VSNL1, TERF2, MAPRE3, FBXO11, HNF4G, TMEFF1, PRNP, GLRX2, HPSE, SOD2, PLSCR1, COL4A1, HSP90AA1, RXRA, ANGPTL2, CSF1, CXCL2, RUNDC3B, NIPSNAP1, TRAF6, CSNK2A2, TAF13, SDC3, SMAD1, SRPRA, CLEC14A, KALRN, SLC35H1, TSPAN11, INPP5D, GIMAP5, NEK6, GTF2B, CMTR1, OLFM3, ANXA2, CYLC1, ADNP, SLC6A1, MND1, LACTB, PLCL1, NXT1, MID1, ATP2B1, TMCC1, FGFR1OP2, CCDC3, SLC43A3, P2RY12, CACNG5, ANG, BRI3BP, PDZRN4, KIR3DL2, CNIH3, ACADL, CNOT6, EPHB2, AKAP7, TMEM130, CFAP70, OPTN, LEP, RORB, LYZ, BATF3, PDXK, PFN2, MAN2B1, AFAP1, TJP3, ACVR1C, CCL3, GP2, DMRTA1, TAGLN2, TOPAZ1, TRAF5, RNASE4, FUOM, TMIE, TEX10, RDX, KCNQ1, CNTFR, PCOLCE2, CRP, ISG15, CHGB, S100A9, IL17F, ALG10, LUZP2, BIRC5, CDC42BPA, CST6, ASB4, CPXM2, CXCL8, EPC2, ASCC3, PRR5, SBSPON, PLCXD3, NOSTRIN, SPA17, PGRMC1, FBP2, PCMTD1, MSH4, DPP10, RRAGC, HOMER2, UPP1, KLRC1, NXPE4, RBMX, ARFIP2, TGM2, PGLYRP1, DDAH1, MPO, CEP83, PAK2, SACK1B, CHMP4C, NDST2, EIF3M, ARSA, ARHGEF5, PRRC1, STX11, SLC38A3, SUPT3H
Column: 40104_2022_779_MOESM15_ESM.xlsx-TableS10c-gene_symbol; 40104_2022_779_MOESM11_ESM.xlsx-TableS6a_genes_dmc_gene_pro-IF_selected_by_Methget

Genes (14): MAP3K13, SH3KBP1, PRRC1, ATG2B, BAZ2B, RETREG1, SYT1, FXYD6, ARFGAP3, NXN, TRPV2, PRKG1, MED12L, PTDSS1
Column: 40104_2022_Article_779.nxml--Gene_symbol
Caption: variable DE genes and DMCs in the context of CpG, revealed a total of **2**  Candidate biomarkers distinguishing S. uberis positive cows from control (healthy) cows: fifteen DMCsMED12LMAP3K13BAZ2BARFGAP3SYT1PRRC1PTDSS1FXYD6NXNTRPV2RETREG1ATG2BPRKG1SH3KBP1

Genes (14): GUCY1A2, CHRM3, PTPRR, CERS6, RB1, TG, GRIA1, GNG2, BLK, ITK, CAMK2B, FLT1, FAF1, SCIN
Column: 40104_2022_779_MOESM12_ESM.xlsx-TableS7a_gene_promtoer-Genes
Caption: A total of **7**  Additional file 12: Table S7. Functional enrichment of genes harboring at least 15 DMCs

Genes (9): LIPA, STEAP4, VPS8, SMPD3, TGM3, SLC40A1, G0S2, MAN1A2, MMP19
Column: 40104_2022_779_MOESM6_ESM.xlsx-Feuil1-Gene
Caption: genes, were evaluated by real-time qPCR as a validation of the RNA-sequencing data (Table S**1**)  Additional file 6: Table S1. Genes and their primer sequences used for real-time qPCR validation of RNA-sequencing results

Genes (1797): MRPS15, ARID5A, NFKB2, RELCH, TAX1BP1, KCNAB2, PARD3, GK5, NPAS2, UBA52, ARHGEF5, RHOC, PNRC1, CD84, UBB, PLAUR, SLC25A19, LGALS1, MYBPC1, PDHA1, EIF2S3, CPB2, SMPD3, GLA, BCKDHA, MICAL1, RLIM, WFDC2, CCNT1, KLHDC10, KIF2C, TPD52L1, MMRN2, SLC8A1, FGFR1, LALBA, RPS23, DDIT4, AKAP6, SDSL, FOLR1, STAR, MID1, FGD6, COX6B1, PTDSS1, RNF170, SPTLC3, AASS, ANXA7, ANKRD29, GALNT6, HSPB8, SRXN1, PIK3AP1, NRN1, RASEF, RPL18A, NRP1, ICAM1, TCN2, COLGALT1, E2F2, RACGAP1, KCTD3, NXT2, TMEM37, STXBP1, JAK1, METTL9, RPL23, RPS8, TSPYL4, STT3A, TICRR, LRRC1, G0S2, BCL3, SLC37A2, TM4SF19, IRX5, RPN2, OSBPL1A, MUC1, KMT2C, DSP, SEMA4A, ATP6V0B, EEF1B2, PTGS2, HMOX1, SFXN3, HLF, TREML1, TFRC, RICTOR, CHMP1B, S100B, TTC7A, RPS26, ERP29, TMEM204, VEGFA, KMO, JUNB, CD44, KLHDC7A, PBX1, TPM1, VAT1L, HSD17B7, DPY19L1, CMKLR1, RNF144B, SELENOM, SF3B1, S100A11, ASH1L, TGOLN2, DOCK4, IL1R1, RNF5, BTBD3, MLXIP, LHFPL2, CD83, ABCG2, ELL2, IRF1, MTCL2, ENPP1, ST3GAL5, FOXM1, CCDC184, BLNK, DDX17, GAS6, ESR1, LILRA4, PFN1, TREM1, RAB25, MAPKAPK5, MESD, CD74, ITGAM, PHLDB2, SYDE1, PLOD1, CRK, ANXA8L1, ST3GAL1, MOCS1, PALS1, TMEM123, CCR1, MAF, FCHSD2, EIF4EBP1, EGLN1, GINS1, ENC1, RCAN1, FOSL2, YBX3, GLMP, MAP3K13, VMP1, FERMT3, HEXB, CD55, GIPC1, HPS4, MANSC1, FN1, RPSA, RETSAT, CCNI, IFIT2, RGS12, EVI2B, ZBTB44, STX11, LZTS2, RPS6, KIF1A, DENND3, WWOX, PPP1R10, BCL9L, NDE1, DPYSL2, BHLHA15, MON2, EHHADH, NEK6, SOX4, GCAT, SHE, RPS5, KLHL8, PEAK1, LRRC63, DCAF6, PLEK, DOK2, LRP1, AKR1B1, SRSF5, ACRBP, SHMT2, RAB7B, PLCL1, CXCL16, BICDL1, FADS3, LTBP4, BIRC3, AURKB, H1-5, TOM1L1, MUC5AC, UBE2C, TLE3, MFAP3, CENPF, SLC45A4, BSPRY, ZNF207, MAMLD1, EFHC1, ADORA3, OXCT1, NT5E, ZC3H10, NCKAP1L, PLXND1, CEMIP2, SENP2, CCNG1, EPG5, GTF2H2, CSTB, HIBADH, SLC40A1, RFLNB, TPI1, ZFAND6, KIAA0040, SLC22A1, HTRA1, P2RY14, CERS2, ETS2, FABP3, GMFG, SLC39A8, SMIM19, SYT17, BCAR1, TUBB2A, IL10RA, GPR4, RPL35, ADARB1, SLC38A1, CSF1, FANCD2, RPS4X, SNX18, HES4, DIO2, KLHL22, DCBLD2, CTDSPL, RNF11, SLC41A1, TEAD1, ARL1, MCUB, SMC2, NOSTRIN, FASN, CPD, PLK1, FAM167B, SPATA13, HBP1, NXPE4, ADA2, IL1RN, THBS1, ABCD3, TFAP2A, RALA, RPL29, LAMA5, RPL37, RASGEF1A, EIF4B, GABRP, HACD4, ISG20, STOML1, DPP7, RAB3IL1, SCNN1A, EBF4, MTAP, GADD45B, RPS27L, EPB41L4B, MYO1G, FHIP1A, MRAS, ALOX15, GNAI2, ANKRD42, RPL27A, CSN3, SLC35F6, ATP2C2, RPL28, AKIRIN2, TMEM201, RHPN2, HAS2, DHRS11, CCNJL, NAV1, EFHD1, ICAM3, SLC9A9, CYTIP, CKB, IRF8, B4GALT1, LPIN1, PPP2R3A, H3C8, IRS2, ALDH1A1, CXCR2, ARL6IP5, ARHGAP5, RBPMS, RPS15, NCF1, DRAM2, EPB41L1, MAPRE1, CYBA, FERMT2, NMUR2, SMARCD3, RBM47, RACK1, LGALS9, TRPV2, SLC44A1, MTCH2, CAVIN1, BTK, AGPAT1, RRAGD, MOSPD1, RFTN2, NLGN3, SESN3, FAM107A, WDR5B, TMF1, RASL10B, PLS3, PHC3, TUBB6, NYNRIN, SERPINB5, CRISP3, MAP3K21, RAB5B, SNX19, HPN, CNOT6L, R3HDM4, PHLPP1, PLD3, INPP5F, ITGB2, RASGRP3, PLAU, RALGAPA2, SELENON, ARRDC4, FGGY, KLF9, SCNN1D, CXCL8, CXCL12, LST1, TCAF1, SYK, PPA1, CHD1, PAM, RAB26, JAK2, EEF1G, DAB2IP, MYOF, FGR, HIVEP3, CD9, GLUL, LDHA, ASPM, C3, CTSD, CYBB, PANK3, NPEPPS, RPL10, SERF2, GPHN, BTN1A1, CCNL2, RPL9, PTHLH, VPS35, RNF149, NELL2, ANG, UBAP2, ETNK2, IRS1, KAT6B, FAM241A, PDLIM2, RBL1, DENND5A, GTPBP1, CD99, P2RX3, RPS6KA3, RASA2, TIPE3, KMT5B, TNFAIP6, TEX264, SESTD1, FLNA, HNMT, GRN, ABCC3, IQGAP3, PADI2, MID2, CDH23, NLRX1, SCNN1G, FLVCR2, LYPD3, FTL, CITED2, COQ8A, ASAH1, MPC2, PDXK, HPGD, FABP4, SLA, ATP6V1B2, TLR8, MYADM, RPS10, IFNAR2, RRM2, PAPPA, VSIG4, SH3BGRL2, KIF4A, FKBP5, LY6G6C, HSD11B1, RPL7A, TBC1D1, SIRPB1, DUSP16, MXD4, LCP2, CAMSAP3, USP32, PRLR, RPL34, SOWAHB, FRMD4A, PEA15, ASB11, RPS27A, FOXRED2, STAT5A, CANX, KANSL1L, PXK, SMARCA2, KRT24, DLG1, SYNJ2, RAB3GAP1, HIPK1, DTX3L, ECHDC1, MRC1, RPL13A, SELENOF, EPAS1, ATP2B4, CLDN4, IRX3, TUBB, SLC1A3, ARPC5, GNS, ERMP1, KIF16B, CDC42EP1, XCR1, CRKL, GALNS, TENT5C, PCF11, GAS7, FAM53B, FES, RABGEF1, GSTO1, MIMS2, HECW2, CX3CR1, SH3GLB2, ALDH6A1, VIM, AMOTL1, PATJ, DEGS1, ABR, BEND7, FEM1C, SREK1IP1, ADGRF5, EPS8, SPN, NRIP1, UPB1, HERC5, RGS20, DDAH1, PPP1R15A, DNASE1L1, FAM124B, BLVRB, VEGFB, MYO10, CTSH, TMEM131, IGSF6, NDRG1, ARHGDIB, DUSP2, SOX13, TMEM64, TNIK, EEF1A2, ST7L, PNPLA3, OVOL2, ANO10, POLD2, SLC16A12, IRF9, NFIC, EEF1A1, SLC22A14, ZFYVE28, RELA, STX1B, MINDY2, GMDS, LIN7A, CCNYL1, SAMSN1, KAT8, CDO1, PPT1, CTNND1, FGFBP1, LEPROT, RAB3D, SLC15A2, IL12B, GRK3, LPCAT1, SH3D19, DMBT1, PWWP3B, LRBA, SELENBP1, SUGCT, MEF2C, LLGL2, RLF, SMCO4, GRHL1, HADHB, PABPC1, RIN3, UBXN7, ARHGAP35, TMEM35B, BCL2A1, PAIP2, GNA12, SYTL4, AP1M2, DENND2B, RPS6KA2, PTP4A2, USP15, SSR2, TMEM185A, DAP, H1-7, CCNB1, CSF2RB, LSM12, MYO1E, UAP1L1, CFAP36, MSR1, GSAP, PARVG, GPR155, ERCC5, EHF, PDCD6IP, MITF, SSBP3, YIPF4, CYFIP2, BTG2, IRX1, GSDME, TLN2, CYBC1, H2BC15, ABHD12, ACP2, PHACTR4, RCAN2, BCL6, LENG8, AKAP13, SLC12A7, ANTXR2, LTB4R, ZNF385A, RHOU, GPD1, SUOX, ESRP1, CD58, RPL4, GM2A, IVD, MTMR9, SLC43A2, TRIM56, SYT1, RRAD, TIPE2, HPRT1, TUFT1, PCP4L1, RPL17, FYB1, ALPL, SUSD6, KLHL6, KCNJ2, XDH, BGN, MAPK13, PALMD, SDS, MIDN, PTPRJ, CD82, CREBRF, ATF4, CTDSP1, RPL24, CYB561A3, ACSS2, PPARGC1B, ANKHD1, SCARB1, STAB1, PELI2, NBEA, CORO7, CASP4, CSDE1, SLC61A1, VWF, KIAA1217, NUDT3, ELOB, NR3C1, ITM2C, CREB3L1, PDCD4, TFF3, PDE8A, XK, TCF7L2, BAX, MGAM, UBFD1, ATXN1, OSM, SLC8B1, IRF6, MUC15, ATP10D, TMEM167B, ABHD17C, GALNT7, CCM2L, CCRL2, NPL, DCLRE1B, GIPC2, ZNFX1, GFPT1, SEC22B, COL9A1, ATP1B3, TRIB1, RTN4, ZNF638, M6PR, TRIM8, RGS9, JAML, NOTCH1, TMX3, HEXA, SLC34A2, P2RY13, CUEDC1, MFGE8, SLCO2B1, SETBP1, ATP6V0A1, APH1A, SLC60A1, THBD, DSE, ZNF75D, OSCAR, SLC48A1, GRAMD1C, MED17, MACF1, MAST4, CALCOCO1, TACSTD2, MAP7D1, CD69, CASZ1, PARP11, GGTA1, MTHFR, RHOQ, PGK1, LGMN, PAFAH2, MCOLN1, NDEL1, ACTA2, PTPRO, ERO1A, HK3, RPS18, RPL37A, LYST, ENDOD1, AMPD3, KLF10, ATP6AP1, FOXO3, PROM1, RPS16, MYO6, TNFRSF21, FCGR3A, STXBP4, ANKRD22, RUBCNL, MMP25, KDM6B, CH25H, ITPRIPL2, ELF5, FFAR2, MCL1, SH3BP5, MCOLN3, HMGN4, SOCS3, INF2, SETD7, ITGB5, ZNF292, DGAT2, VWA5A, PXN, ACACA, STMN1, CEBPD, CADPS2, ZNF641, NCOA2, DMXL2, CDH17, FADS6, GRAMD1A, NUPR1, ARID4A, SYDE2, CD163, SLC7A7, LIMS2, ARID5B, EHBP1, MYNN, NCOA4, UBASH3B, MYL9, COBLL1, STEAP3, SUMF1, LPAR5, NFKB1, CSF1R, CPM, STON2, ARFGAP3, P2RX4, TNFRSF11A, DLG3, N4BP2L1, PRDX1, S100A4, STAP2, ADTRP, NAALADL2, GLI3, RELN, HOMER2, PTPN13, SPG21, TXN, SCP2, RNF157, NAGA, SCEL, OSBPL11, PDXDC1, ARHGEF16, ECM1, ALOX5, GPR34, GABARAP, RPL6, GALNT2, STX6, PEAR1, XPR1, ALKBH1, GPNMB, GALM, TMEM254, AAK1, KIF21A, DLC1, BATF3, ADGRF1, ZC3H7B, LRRC8B, SCN2B, TOP2A, BUB1, ARHGAP28, RNF24, NLRP12, ZWILCH, PTK2, MAGI3, CAB39, PRKG2, CHST11, FOXO1, MFSD12, STK17A, DAB2, ENPP3, AFTPH, FBXL5, CD274, KRT80, PRKAR2B, PFKFB2, CTSS, TNS2, TTC9, MUC20, PILRA, SLC29A3, ROGDI, RPS2, AFF4, KRTCAP3, EPB41L2, SH3PXD2B, TSPAN11, DST, NRP2, ERGIC1, SLC38A12, GATA3, IVNS1ABP, ENG, CDK14, LONRF3, GPD2, MCM6, SLC27A1, STOM, MOCS2, CD63, TINAGL1, NCOA3, SDC2, HIC1, CDKL5, H3C11, UBE2B, SH2D1B, EZH1, PCGF5, NKG7, PER1, ATP6AP2, GPR68, SGPL1, CLIC4, P3H1, COXFA4, HCRTR1, CLOCK, IL7R, NUDT9, TRIM2, SLF1, PRRC1, TLR7, CYP4V2, TPCN2, KLF5, CPT1B, PBX2, RPL12, MARCKSL1, PDIA6, B4GALNT3, NIPAL2, ABHD3, SASH1, NEBL, ABTB1, EMP3, APOL3, XPO6, ST3GAL4, S100A2, OVOL1, SAFB, PLEKHO1, CADM1, YES1, UGP2, SNTB1, NCF2, CTTNBP2NL, AQP3, ACSL5, SORT1, PLEKHM2, SNN, TLE5, RPL26, MUC16, CAPG, WLS, GAA, ACSS1, FTH1, PARVA, ITGB3, NCSTN, POLB, CLMN, VPS37B, RIGI, RPS11, DNAJC12, RGS2, OSMR, CCDC71L, APBB1IP, CTSZ, STAU1, TBC1D24, GOSR1, TNFSF12, ALDH2, MYO1B, TRPV1, PHF12, CHFR, ALDOC, BCAT1, PDLIM4, GABARAPL1, HSPH1, IFNGR2, RPL39, UNC93B1, SLAMF7, KNL1, SLC2A3, NCEH1, TUBB2B, PRKD3, RASAL1, SERINC2, GPC1, PLOD2, MAP1LC3B, APBB2, CALR, CAMKK2, ICE2, IL1RAP, RPL5, ASAP3, HLTF, PLBD2, RPS6KC1, PLP2, CTSC, PRSS36, CRYZ, ADD3, FSTL1, LIPA, NIPA1, PSEN2, RFX1, FOXQ1, LTBP2, VSIR, TIPARP, ISG15, LGALS3, HERC6, CDCA7L, FOLR2, CCNL1, F2RL2, TRANK1, ARHGEF40, UBE2W, FMO5, SCAMP5, TREML2, XPNPEP2, SCARB2, AHCYL2, TNS3, RASSF4, MTSS1, ADCY7, PTX3, PLCB2, PDIA3, CACUL1, KRT23, ITSN1, CTNS, ACVR1B, DENND4B, TNIP1, BAG1, CTSF, TMX1, GRK2, RTL5, RPTN, HIP1R, NTN4, DNASE2, GAS2L3, MSI2, FCN1, IL1R2, ARHGAP24, EMP1, TREM2, SLC15A3, FNBP1L, MAGI1, ZNF664, CD180, RETREG1, ADAM9, LPO, NMI, MANSC4, EPB41L4A, GSE1, REEP5, CCL2, IQSEC1, PHYHIPL, LGALS3BP, SCMH1, ATP2A3, GPI, CAD, PTEN, GGT5, HMGB2, ZBTB16, RPL11, ATP6V0D2, LIMK2, SH3KBP1, BIRC5, LRP3, RPL27, NCKAP1, TMEM154, TUT7, HS2ST1, ZMYM5, BTG1, TOB2, GFUS, LIFR, RPS14, NDRG4, CD1E, MPEG1, AMOT, HECA, GOLGA3, SLC3A2, TMEM125, EIF4A2, PLBD1, NFAT5, CAB39L, PAWR, PRR13, MBNL2, IL18RAP, HSD17B10, HIPK3, CSN2, SCIMP, LSP1, SPC25, ARHGEF26, BCR, GAREM1, MFHAS1, GPX1, ETV1, RPS25, NBR1, TSC22D3, RB1CC1, RPL32, SERINC5, NNT, ARL15, SPP1, CRIP1, ALDH5A1, WWTR1, RIOK3, TBC1D14, TFEC, C1QTNF1, AURKA, VEPH1, PRKAA2, NFIL3, KRT19, CRISPLD2, P2RY12, NFIX, FNDC3A, PEG3, CEACAM1, RPL7, CMTM3, GPAT4, GGT1, CHP1, PIK3R1, ASB8, UBE2V1, JMJD1C, KCTD2, RPL23A, RGS10, UNC13B, DDX3X, BNIP3, ADGRE3, WDR1, STK40, PPARGC1A, MXD1, ARPC4, ITPRIPL1, CYLD, STT3B, MCTP2, DAGLB, PTPN4, NPDC1, NUDT12, NAIP, EEF2, HYCC2, MARF1, RAB2A, RPLP1, ADAMTS2, SMAD1, FAS, MYBPH, SCIN, DYNLT1, PPARG, ATOSA, EIF4EBP2, SBNO2, NOS2, ABHD14B, CDS1, HELZ, GUCD1, CALCOCO2, DDHD2, NFIB, STX3, SSH2, BTG3, ZNF507, EFNB1, RNASE4, SLC31A1, FZD5, SMIM14, GAPDH, MMP14, KIF20A, TARS1, SSR4, LPCAT3, SHISAL2B, CELSR2, YAP1, CCN1, TCN1, GTF2B, AP1G2, CNDP2, ADGRA3, LAMB3, MASP1, SH3YL1, RPL15, ARSB, SLC23A2, RAB18, FOXS1, TNFSF9, TGFBR3, GLB1, CALU, STAP1, SFT2D1, KLHDC3, PCDHGC3, TMEM164, UAP1, F3, HRH2, PCDHA13, CNN3, RARRES1, CD86, PYGL, GSTM3, LMTK2, ZNF618, WIPI1, FABP5, CLDN8, NCAPG2, CFP, ABCC1, CLEC7A, CPPED1, DYNLL2, EEF1D, SGCA, PLA2G15, TJP3, IRF2BPL, GNPDA1, IFIH1, AHNAK, PAK4, NFIA, TGFB1, SEC23B, HHIPL2, HID1, ACTB, SNAP29, PTPN14, AZGP1, APLP2, SIGLEC10, SLC25A4, SGMS1, THRB, TANK, GNB4, ALDH4A1, RUNDC3B, SERPINE1, HYKK, HACL2, ALPK1, SOD2, CHPT1, RAB15, ANKRD12, UCP2, PCBD1, FOLR3, SLC39A1, GPR84, CRCT1, SESN2, CD276, GOLGA2, NCF4, PLB1, PPP1R9A, MKX, LRRC66, SIX5, STAT3, SERPINB4, CASS4, TNFSF14, RNASET2, DAZAP2, RPL30, MEFV, RAPGEF2, ARHGAP4, MILR1, TMEM106A, TSKU, PEPD, SAMD12, USP53, STING1, GBP5, KAT6A, MERTK, PPM1K, CEP55, ANK3, RHOBTB2, ETNK1, TNFAIP3, GLDN, TENT5A, RBM38, TDRP, TMEM51, SLC28A1, MAP2, ATP13A3, KRAS, DEDD2, EGR3, ST6GALNAC3, GAMT, PRR11, RPS9, RASGEF1B, CEBPA, TACC1, SLC71A2, PIAS1, ARFGEF3, CLIC1, VDR, ATG2B, CD200R1L, COL8A2, BASP1, USP3, CHDH, LRATD2, CTSA, IER5, CALB1, NIPA2, H3C3, KLC1, HYOU1, FBRS, GRAMD2A, SLC28A3, WFS1, FAT1, STK3, NFE2, PIGR, ZNF652, GPCPD1, LY96, MINDY1, LRIF1, UBR1, KCTD7, TAB2, SRGN, TMOD4, FBP1, EDNRB, PI15, COPA, TMEM25, LRRK2, TMEM263, H3-3A, SIRPB2, SUMO1, MAPK4, HSH2D, HOOK1, ITGA6, PKP2, TMEM170B, PTAFR, SNX24, STK10, LRRC25, FAM114A1, LAPTM5, AVL9, RHOBTB3, TIAM1, SLC66A3, FAM78A, SOX10, SLC17A9, SLC26A2, RCN1, FAM177A1, FBXO11, NABP1, USP54, THEMIS2, DPYD, CD1D, MMP19, CXCR1, MATK, BRPF3, RAB38, ATP6V0C, EP300, SYT11, UBE4B, GAB3, MAP3K20, ARL2BP, FBXL19, SLC1A5, IL22RA2, MAN2B1, TREX1, RNF150, CLU, SYNE2, UBE2G1, PIK3R5, RPS3A, PFKP, CBFB, TTR, B4GALT6, MRTFB, CEBPB, TC2N, BBS4, CREBBP, GSN, PLA2R1, RPLP0, ANO6, CYB5A, CYBRD1, RUSC2, ADM, PLEKHA5, FXYD5, TIAM2, SND1, MKI67, C2, CREM, LIMA1, MANF, LRRC28, KIF11, AXL, PREX1, RPS24, PARVB, MYO5B, ITGAL, ASF1B, AK4, NR1H3, PAEP, PMVK, HADHA, FCGR1A, TGM3, ALAD, SCPEP1, ANXA1, CCNDBP1, WWC3, PAIP2B, UBE2Q2, SRGAP1, IFI30, SLCO4A1, FXYD6, GDA, RNPC3, CD68, PAH, CTSB, CD300E, PRKG1, TAGLN2, RORA, APOE, RPL14, CTDSP2, HVCN1, GUCY1A1, MVK, ANLN, VEZF1, RAB3IP, SIGLEC8, GBA1, BCL2L14, SLC12A4, CST3, CPEB3, TPX2, VGF, STK38L, NAAA, PIP5K1B, ITGAX, IL18BP, RHOH, CELF6, GPR137B, IL17REL, ACADVL, WWC1, CD2AP, HK1, SAT1, REEP6, CARMIL1, CSN1S1, NUMA1, GPAM, DKK4, KLF17, SLC7A4, SH3BP4, EPM2AIP1, MYO9A, MB21D2, GPBP1, BLTP2, RENBP, MED12L, CD24, TPT1, COL4A1, SAMD9, LPIN2, TPD52, JUP, SLC35H1, TTC7B, DHX34, KIAA0930, H1-0, RPL19, RNASE10, RPS7, IRX2, ARCN1, MAFB, CCDC186, SLC1A2, DEF8, MAX, INPP4B, GCK, VNN2, APBB1, SCD, PNP, MYD88, DDB1, C1QB, IFIT3, RGS1, SPAG5, GOLPH3L, PLEC, HK2, PEDS1, GPRC5B, BAZ2B, DNAJB1, C5AR1, TTC39A, DENND11, MYO1F, FURIN, TIMP2, TFIP11, CPT1A, FBXO38, ITGB1, DEFB4A, TMEM120B, CALCRL, PSAP, APP, HJURP, SLC11A1, RPL21, SELENOW, CDS2, SRBD1, GEM, TARM1, RPS3, DUSP6, SEC16B, GUSB, NRROS, DNAH17, KMT2D, S100A10, CA8, MT1A, CDC25B, PNPLA2, GTSE1, RBKS, ELOA, PYCARD, MTURN, CITED4, FAM135A, TJP1, NR4A3, RPL13, NR3C2, OLFM4, TSPAN17, NOS1, GDE1, TPP1, ATP13A4, STAT5B, FANCI, PHF1, IDH1, FAM234B, GPT2, FCGRT, WASHC4, PELI1, FUCA1, PROX1, SLC6A8, MMP12, SERTAD4, TM4SF1, PM20D2, NCKAP5L, CTSK, NYAP2, STRBP, ADAR, ATF7IP, COA1, RPS17, PAX5, HIP1, ABLIM3, CCNA2, PIP5K1A, IFITM3, TXNIP, BBX, ANGPTL4, LPGAT1, PYCR1, ATG13, SERP1, RPL18, FSD1L, ACP5, ZC3H7A, MAP7, LMO7, PSTPIP2, ARFIP2, MSRB1, C5AR2, CAPN14, CYP27A1, MCEMP1, MCM3, CENPH, BICD1, ZFC3H1, HNRNPLL, KLF3, ACO1, TTYH2, OSBPL10, NXN, SPINT2, PDE4B
Column: 40104_2022_779_MOESM14_ESM.xlsx-TableS9a_DE-Table_S9a_Differntially_expressed_genes_between_Stre_Uberis_positive_and_negative_group
Caption: sample to enable quantitative analysis of MHB methylation patterns across samples. A total of 237**9**  Additional file 14: Table S9. The list of differentially expressed (DE) genes and their functional enrichment

Genes (28): CYFIP2, PXK, RPL4, SCARB2, ASAH1, APP, CD86, STAT5A, PFKFB2, RPL30, SH3GLB2, CX3CR1, ERO1A, ITGB1, RPL5, RPS9, CXCL8, CSF1R, ITGAM, MIDN, PDIA3, GPI, ANXA1, RAB5B, YES1, MGAM, CITED2, GFUS
Column: 40104_2022_779_MOESM14_ESM.xlsx-Table_S9b_fucEnrich-Unnamed_13

Genes (73): TRPS1, COA8, PARVB, RAB6A, ADCY8, RGS7, TBL1X, JAZF1, CYRIB, GSTCD, GRAMD2B, PPP1R12A, ITM2B, LTBP1, STXBP3, ADAMTS19, HHIP, RGL1, TMEM41B, ASAP1, MX1, TAFA4, GBE1, AKT3, AGMO, NR5A2, SAMD9, ATXN10, TBC1D14, COL26A1, SH3YL1, EXT1, AMBRA1, RALYL, CDH10, SULT1C3, KCNJ16, GPA33, BLK, IPO7, ADK, GPR87, TXNDC11, KCNQ1, DOCK8, NRXN1, ATP1B3, SLC9B2, EXOC6B, PES1, NCOA4, MED12L, CACNA1B, MREG, CLEC14A, STYXL2, LEF1, CLSTN2, HMCN1, TAFA5, EFNA5, TMEM267, CYSTM1, LHFPL3, CDH18, DIP2C, NBAS, MCTP1, VDR, ALKBH8, TG, TMEM183A, ALDH1L2
Column: 40104_2022_779_MOESM11_ESM.xlsx-TableS6b_gene_DMR-Unnamed_18
Caption: harbor DMCs (CpG, CHG or CHH) in their gene body and/or promoter regions, while 7**6**  Additional file 11: Table S6. The list of genes harboring DMCs or overlapping with DMRs

Paper: PMC9639328
